Source: Rummagene, which extracts columns of genes from supplementary tables. Genes are given as human symbols even where the study used another organism, and not in the table's order.

Genes (65): PCDH7, JAZF1, SMARCA2, MKI67, EIF4G3, TMEM108, CYLC2, NRSN1, MSRB2, ATP6V0A4, PDE4D, EPHA8, C4orf33, SLC16A14, ZMAT4, TGFA, PPM1H, AGA, ASTN2, EFCAB13, TUSC3, ZNF385D, SP110, CCKAR, ATF7IP, WNK1, DOCK4, NHSL1, ANKS1B, SLC39A12, RASGRF2, JARID2, GATA6, TARS3, SLC5A12, SLC26A3, MTDH, SLC22A6, PTHLH, MBP, SLCO3A1, OR4F6, SCD, CDH2, NSG2, CDH9, NFE2L3, SNTG1, STIM2, CDH6, MBL2, FRMD4A, AVPR1A, CBX4, KLHL42, GRM7, FTO, TGFB2, ATP8A2, HP1BP3, ZNF536, ARL6IP6, RGPD4, TMTC1, LRRC4C
Column: tp2014110x1.doc-1-Unnamed_16
Caption: Click here for additional data file

Genes (81): TMEM108, GRM7, GRHL3, GJD4, ARL6IP6, UBA52, PMAIP1, ADGRL3, RRAS, AP3S1, CXCL1, NTRK2, PIEZO2, EBNA1BP2, RGS10, CADM1, ANKFN1, SGMS2, CDKN2AIP, SMIM23, SLC37A3, TMC3, PYDC2, THSD4, STARD5, TTC21B, CEP85, ERBB4, SCN1A, GATA6, B3GNT2, CPPED1, NRSN1, FAM110B, CFAP144, PREX2, TNFAIP3, EIF4G3, COL8A1, SLC22A6, POM121L12, COL4A2, ZNF683, ZHX3, GPRC6A, TOM1L1, CATSPER4, P3H2, C4orf33, CFAP57, KXD1, STIM2, CDH9, AIG1, UBXN11, STPG4, EFCAB13, OPCML, HAS2, CDH10, ESR1, CAST, GBE1, PDS5A, RIN2, GALNT3, DOCK1, COL21A1, SLC39A12, ITGB3, ACVR2A, CLSTN2, COLEC12, EPHA8, FRK, PDE4D, FZD8, RGS4, PLPPR4, CSMD1, POU4F3
Column: tp2014110x1.doc-2-Unnamed_16
Caption: Click here for additional data file

Paper: PMC4350516
